Source: Rummagene, which extracts columns of genes from supplementary tables. Genes are given as human symbols even where the study used another organism, and not in the table's order.

Genes (5): C3, C5, C6, C4A, C2
Column: 41598_2018_Article_33951.nxml--Motif_type
Caption: modern prediction tools. However, some studies consider hydrophobic amino acids L, I, V, and F**1**  Consensus motif typesC1C2C3C4C5C6

Paper: PMC6195521
